Paper: PMC6761091
Gene lists read by software from the paper's tables and supplementary files (Rummagene). Names were converted to human gene symbols, whatever the organism studied; row order is not kept.

Column: 41598_2019_Article_50471.nxml--Gene
Caption: melting curve. Sample was assessed in triplicates, with gene expression assessed based on the **2**  Primer sequences used in qRT-PCR experimentsGAPDHReverseCol IICol IACANSOX9MMP-13IL-6TNF-αBAXBcl-2caspase-3
Genes (8): ACAN, IL6, SOX9, BCL2, CASP3, BAX, MMP13, GAPDH
